Paper: PMC13612219
Source: Rummagene, which extracts columns of genes from supplementary tables. Genes are given as human symbols even where the study used another organism, and not in the table's order.

Column: 41375_2026_3064_MOESM7_ESM.xlsx-Sheet1-Unnamed_2
Genes (1306): AACS, AAMP, AARS1, AASDHPPT, AASS, ABCB10, ABCD1, ABCD3, ABCE1, ABCF2, ABT1, ACADM, ACCSL, ACLY, ACOX3, ACP1, ACSL4, ACTA1, ACTB, ACTBL2, ACTG1, ACTL6A, ACTN1, ACTR2, ACTR3, ADA2, ADAR, ADH4, ADH5, ADK, ADRM1, AGO1, AGPAT5, AGPS, AHCY, AHNAK, AHSA1, AIFM2, AIMP1, AIMP2, AKAP17A, AKAP8, AKR1B1, AKR7A2, ALAD, ALDOA, ALYREF, ANKRD18A, ANP32E, ANTXRL, ANXA2, AP2A2, AP2B1, AP2M1, AP2S1, AP3D1, AP3M1, APOBEC3C, APOL2, APPBP2, ARCN1, ARF1, ARF4, ARF5, ARFIP2, ARGFX, ARGLU1, ARHGAP1, ARHGDIB, ARHGEF1, ARHGEF2, ARHGEF40, ARL6IP4, ARL8B, ARPC1B, ARPC2, ARPC3, ARPC4, ARPC5, ASCC3, ASF1A, ASF1B, ASH1L, ATAD3A, ATF1, ATIC, ATL3, ATP1A1, ATP2A2, ATP5F1A, ATP5F1B, ATP5F1C, ATP5MF, ATP5MG, ATP5MK, ATP5PB, ATP5PO, ATP6V1B2, AURKB, AZU1, BAG2, BAG6, BANF1, BAZ1A, BBX, BCAS2, BCCIP, BDP1, BEND3, BEND6, BOLA2B, BPIFB6, BPTF, BRI3BP, BRIX1, BTF3, BUB3, BUD31, C11orf98, C1QBP, C1orf35, C3, C8orf33, CA2, CAAP1, CACTIN, CACYBP, CAD, CALM3, CALR, CAND1, CANX, CAPZA1, CAPZA2, CAPZB, CARD6, CAST, CBX3, CCAR1, CCAR2, CCDC47, CCDC60, CCDC91, CCL28, CCM2, CCND3, CCPG1, CCT2, CCT3, CCT4, CCT5, CCT6A, CCT7, CCT8, CD2BP2, CDC20, CDC40, CDC5L, CDK1, CDK13, CDK4, CDKN2AIP, CENPF, CEP131, CEP162, CEP192, CFAP20, CFAP410, CFAP91, CFL1, CHCHD3, CHD1, CHD3, CHERP, CHL1, CHMP4B, CLEC11A, CLK1, CLK3, CLPX, CLTC, CLU, CLUH, CMSS1, CNBP, CNGB1, CNOT10, CNOT3, CNP, CNST, COA7, COL3A1, COMT, COPA, COPB1, COPB2, COPG1, COPS5, COQ8A, CORO1A, CORO1B, COX7A2, COX7B2, COXFA4, CP, CPB2, CPSF1, CPSF2, CPSF3, CPT1A, CRNKL1, CSDE1, CSE1L, CSK, CSNK1A1L, CSNK1D, CSNK2B, CSTB, CSTF1, CT45A10, CT45A2, CTBP1, CTCF, CTPS1, CTSD, CTSG, CUL1, CUL2, CUL5, CWC22, CWF19L2, CXXC1, CYC1, CYRIB, DARS1, DCD, DCDC1, DCUN1D5, DDB1, DDX1, DDX10, DDX17, DDX18, DDX21, DDX24, DDX27, DDX28, DDX31, DDX39A, DDX3X, DDX3Y, DDX41, DDX47, DDX49, DDX5, DDX50, DDX54, DDX55, DDX56, DDX6, DEK, DENND3, DGKZ, DHX15, DHX29, DHX30, DHX9, DIMT1, DISP2, DKC1, DLD, DNAH17, DNAJA1, DNAJA2, DNAJA3, DNAJB11, DNAJB12, DNAJB8, DNAJC7, DNAJC9, DNHD1, DNM1L, DOCK11, DOCK2, DOCK8, DOK2, DPM1, DR1, DRG2, DSG1, DSG4, DSTN, DUSP11, DUSP19, DUT, DYNC1H1, DYNLL1, DYNLRB1, ECHDC3, EEF1A1, EEF1B2, EEF1D, EEF1E1, EEF1G, EEF2, EFHD2, EFTUD2, EHD4, EIF1, EIF1AX, EIF1AY, EIF2B1, EIF2B2, EIF2B4, EIF2B5, EIF2S1, EIF2S2, EIF2S3, EIF3A, EIF3B, EIF3C, EIF3D, EIF3E, EIF3F, EIF3I, EIF3K, EIF3L, EIF4A1, EIF4A3, EIF5A, EIF5B, EIF6, ELAC2, ELAVL1, ELMO1, ELOC, EMD, EMG1, EMILIN1, EMILIN2, ENO1, ENO2, EPB41L2, EPB41L3, EPPK1, EPRS1, ERH, ERI1, ERLIN1, ERLIN2, ESYT2, ETV6, F10, FADS2, FAHD1, FAM120A, FAR1, FARP1, FARSA, FARSB, FASN, FAU, FBL, FBXL6, FCF1, FCGR1A, FCGR2A, FDFT1, FEN1, FGB, FGG, FIP1L1, FKBP4, FKBP8, FLII, FLNA, FMNL1, FN1, FNDC3B, FNIP2, FRG1, FSD1, FTSJ3, FUBP3, FXR1, FZD1, G3BP1, G6PD, GALK1, GANAB, GAPDH, GARS1, GART, GCLM, GCN1, GEMIN4, GFI1, GFPT1, GLO1, GLUL, GLYR1, GMFG, GMPPA, GMPPB, GMPS, GNAI2, GNAL, GNB4, GNE, GNL3, GNL3L, GOLGA5, GOLPH3, GPATCH4, GPATCH8, GPX1, GPX5, GRB2, GRIN2A, GRK2, GRN, GRWD1, GSDMD, GSPT2, GSTP1, GTF2B, GTF2I, GTF3C3, GTF3C5, GTPBP4, GTPBP6, GZMM, H1-1, H1-10, H1-2, H1-4, H1-5, H2AC14, H2AC21, H2AZ2, H2BC3, H3-3B, H3C12, H3C13, H4C16, HACL2, HADHA, HAT1, HCFC1, HCLS1, HDAC2, HDDC2, HDLBP, HERC5, HEXIM1, HINT1, HK2, HLA-A, HLA-B, HLA-C, HMGN1, HNRNPA0, HNRNPA1, HNRNPA2B1, HNRNPA3, HNRNPC, HNRNPD, HNRNPDL, HNRNPF, HNRNPH1, HNRNPH2, HNRNPK, HNRNPL, HNRNPM, HNRNPR, HNRNPU, HNRNPUL2, HOXA5, HP1BP3, HPS3, HPX, HSD17B11, HSD17B12, HSD17B4, HSP90AA1, HSP90AB1, HSP90B1, HSPA4, HSPA5, HSPA6, HSPA8, HSPA9, HSPB1, HSPD1, HSPE1, HSPH1, HUWE1, IARS1, IARS2, IBA57, IDH1, IDH2, IDH3B, IKBKB, IKBKG, IKZF1, IL18R1, ILF2, IMMT, IMP3, IMP4, IMPA1, IMPDH1, IMPDH2, ING4, INTS4, IPO4, IPO7, IQGAP1, IRAG1, IRF2BP2, IRF8, ITIH2, ITIH4, ITPA, JPH2, KAT7, KCTD10, KCTD9, KGD4, KHDRBS1, KHSRP, KIAA0825, KIF14, KMT2A, KPNB1, KPRP, KRI1, KRR1, L3MBTL2, LANCL2, LARP1B, LARP7, LARS1, LAT2, LBR, LCN9, LCP1, LDHA, LDHB, LENG8, LGALS1, LGALS8, LGALS9, LGMN, LIG1, LMNA, LMNB1, LMO7, LPCAT1, LRCH3, LRPPRC, LRRC36, LRRC59, LRRFIP1, LRRIQ1, LSG1, LSM14B, LSM7, LUC7L, LUC7L2, LUC7L3, LYAR, LYZ, MACF1, MACROH2A1, MAFG, MAGED2, MAP4K4, MAP7D1, MAPK1, MARS1, MAT2A, MATR3, MAZ, MBNL2, MCM2, MCM3, MCM4, MCM5, MCM6, MCM7, MCTS2, MDC1, MDN1, ME3, MEF2D, MEPCE, METAP1, METTL13, METTL17, METTL26, MGST3, MICAL1, MIF, MIPOL1, MKI67, MLYCD, MMS22L, MND1, MNDA, MOGS, MPG, MPHOSPH10, MPO, MRGBP, MRPL10, MRPL12, MRPL14, MRPL16, MRPL22, MRPL23, MRPL3, MRPL33, MRPL44, MRPL47, MRPS11, MRPS12, MRPS15, MRPS21, MRPS27, MRPS7, MRPS9, MSN, MT-CO3, MTCH2, MTHFD1, MTHFD2, MTO1, MTX2, MUS81, MYB, MYBBP1A, MYC, MYH14, MYH9, MYL1, MYL12A, MYL6, MYL6B, MYO18A, MYO1F, MYO1G, MZT1, MZT2A, NAA40, NACA, NAP1L1, NARS1, NAT10, NBAS, NCKAP1L, NDUFA10, NDUFA13, NDUFA5, NDUFA9, NDUFB10, NDUFS3, NEK7, NFXL1, NHP2, NID1, NIFK, NKAP, NKTR, NLRP3, NMD3, NME1, NME7, NOAZFP, NOL12, NOL6, NOM1, NONO, NOP16, NOP56, NOP58, NOSIP, NPM1, NRAP, NSD2, NSUN2, NSUN4, NSUN5, NTPCR, NUCLEOLIN, NUDT21, NUMB, NUP155, NUP188, NUP205, NUP93, OLFML3, OSTC, OVCH2, P4HB, PA2G4, PABPC1, PAICS, PAK1IP1, PAPOLG, PARP1, PATZ1, PCBP1, PCBP2, PCBP3, PCID2, PCMT1, PCNA, PCNP, PDCD4, PDCD6, PDE1C, PDE6B, PDHA1, PDHB, PDIA6, PDP1, PELO, PES1, PFKL, PFKP, PFN1, PGAM2, PGAM5, PGK1, PHB2, PHF20L1, PHF5A, PHF6, PHF8, PHGDH, PIK3CG, PITX3, PKM, PLEC, PLG, PLK1, PLXNB1, PM20D2, PNO1, POLD1, POLDIP2, POLR1E, POLR2A, POLR2B, POLR2H, POLRMT, PON1, POP1, POP4, PPA1, PPAN, PPIA, PPP1CA, PPP1CB, PPP1CC, PPP2CA, PPP2R1A, PPP2R2A, PPP4C, PRDX1, PRDX2, PRDX3, PRELID1, PREP, PRG2, PRKCD, PRKCI, PRKD2, PRKDC, PRMT1, PRMT5, PRP4K, PRPF19, PRPF38A, PRPF4, PRPF6, PRPF8, PRPS1, PRPSAP1, PRR11, PSAP, PSAT1, PSD4, PSIP1, PSMA1, PSMA2, PSMA3, PSMA5, PSMA6, PSMA7, PSMB1, PSMB10, PSMB3, PSMB5, PSMB6, PSMC1, PSMC2, PSMC3, PSMC4, PSMC5, PSMC6, PSMD1, PSMD11, PSMD13, PSMD14, PSMD2, PSMD3, PSMD4, PSMD6, PSMD7, PSMD8, PSME3, PSMG3, PTBP1, PTDSS1, PTGES3, PTK2B, PTMA, PTPN23, PTPN6, PTPN7, PTPRE, PTRH1, PUF60, PUM3, PYCARD, PYCR3, PYGL, QARS1, QSOX1, RAB10, RAB14, RAB1B, RAB23, RAB27A, RAB29, RAB2A, RAB5C, RAB6B, RABEP2, RABGEF1, RABGGTA, RAC2, RACK1, RADX, RALY, RAN, RANBP1, RAP1A, RARS1, RARS2, RASGRP2, RASSF2, RBBP4, RBBP6, RBBP7, RBBP8, RBM12B, RBM14, RBM17, RBM22, RBM23, RBM28, RBM39, RBM42, RBM5, RCC2, RECQL4, REXO4, RFC1, RFC2, RFC3, RFC4, RGS19, RHOA, RHOG, RHOT1, RIF1, RIOK1, RIOK2, RIOX1, RMP64, RNASE3, RNF126, RNGTT, RNH1, RNPEP, RNPS1, RP9, RPA1, RPA2, RPA3, RPF1, RPF2, RPL10, RPL10A, RPL11, RPL12, RPL13, RPL13A, RPL14, RPL15, RPL17, RPL18, RPL18A, RPL19, RPL21, RPL22, RPL22L1, RPL23, RPL23A, RPL24, RPL26, RPL26L1, RPL27, RPL27A, RPL28, RPL29, RPL3, RPL30, RPL31, RPL32, RPL34, RPL35, RPL35A, RPL36, RPL36AL, RPL37, RPL37A, RPL38, RPL4, RPL5, RPL6, RPL7, RPL7A, RPL7L1, RPL8, RPLP0, RPLP1, RPLP2, RPN1, RPN2, RPS10, RPS11, RPS12, RPS13, RPS14, RPS15, RPS15A, RPS16, RPS17, RPS18, RPS19, RPS2, RPS20, RPS23, RPS24, RPS25, RPS26, RPS27, RPS27A, RPS27L, RPS28, RPS29, RPS3, RPS3A, RPS4X, RPS4Y1, RPS5, RPS6, RPS6KA1, RPS6KA6, RPS7, RPS8, RPS9, RPSA, RPUSD3, RRM2, RRP1, RRP12, RRP15, RRP1B, RRP7A, RRS1, RSBN1, RSBN1L, RSL1D1, RSL24D1, RTCB, RTRAF, RUVBL1, RUVBL2, S100A8, SAMD3, SAMHD1, SAMM50, SAP18, SAR1B, SARS1, SART1, SBSN, SCAF1, SCAF4, SDCBP, SDHA, SDHB, SEC23B, SEC24A, SEC31A, SEH1L, SENP3, SENP7, SERBP1, SERPINA3, SERPINC1, SERPING1, SETDB1, SF1, SF3A1, SF3A2, SF3A3, SF3B1, SF3B2, SF3B3, SF3B4, SF3B5, SF3B6, SFMBT2, SFPQ, SFXN1, SFXN3, SGPL1, SHMT1, SIRT7, SKP1, SLC16A3, SLC25A1, SLC25A10, SLC25A11, SLC25A3, SLC25A5, SLC25A6, SLFN11, SMARCA2, SMARCA5, SMARCC1, SMC4, SMU1, SND1, SNRNP200, SNRPA1, SNRPB2, SNRPC, SNRPD1, SNRPD2, SNRPD3, SNRPE, SNRPF, SNRPG, SNRPN, SNTB1, SNU13, SNW1, SON, SPI1, SPOUT1, SPTBN2, SPTLC2, SQOR, SQSTM1, SREBF1, SREK1IP1, SRM, SRP14, SRP19, SRP68, SRP72, SRP9, SRPK1, SRPRA, SRPRB, SRRM1, SRRM2, SRRT, SRSF10, SRSF3, SRSF9, SSBP1, SSR1, SSR4, SSRP1, STAT3, STK10, STRAP, STT3A, STT3B, SUGP1, SUN2, SUPT16H, SURF4, SURF6, SYNCRIP, SYTL2, TAF2, TAF6L, TAGLN2, TAOK1, TAOK3, TARS1, TBC1D2B, TBL2, TCHP, TCOF1, TCP1, TDRD15, TECR, TEKT1, TEX10, TEX30, TF, TFAM, TFB1M, TFB2M, TFEB, TFRC, TGIF2LX, TIMM23B, TIMM50, TIPRL, TKT, TLN1, TMA16, TMCO1, TMED10, TMED3, TMEM179B, TMEM183A, TMEM33, TMEM63A, TMOD3, TMPO, TMSB4X, TNFRSF10D, TNPO1, TNRC18, TOE1, TOLLIP, TOMM20, TOMM22, TONSL, TOP1, TOR4A, TPI1, TPM1, TPM3, TPM4, TPP1, TPT1, TRA2B, TRIM21, TRIM22, TRIM27, TRIM28, TRIM38, TRIM5, TRIR, TRMT10C, TRMT112, TRMT2A, TRUB2, TSLIG3B, TSR1, TUBA1A, TUBA1B, TUBA1C, TUBA4A, TUBAL3, TUBB, TUBB2B, TUBB4A, TUBB4B, TUBB6, TUBB8, TUBG1, TUBGCP2, TUBGCP3, TUBGCP4, TUBGCP5, TUBGCP6, TUFM, TXN, TXNL1, U2AF1, U2AF2, U2SURP, UBA1, UBA2, UBA52, UBE2L3, UBE2M, UBE2N, UBL5, UBXN1, UCHL5, UFL1, UFM1, UGT2B15, UHRF1, ULK2, UPF3A, UQCR10, UQCRC2, UQCRFS1, UQCRH, UQCRQ, URGCP, UTP14A, UTP15, UTP18, UTP23, UTP3, UTP4, VAPA, VARS1, VAT1, VAV1, VCP, VDAC1, VDAC2, VDAC3, VIM, VPS16, VPS18, VPS29, VPS35, VPS4A, WARS1, WASHC1, WBP11, WDR18, WDR33, WDR5, WDR55, WDR6, WDR77, WDR82, WDR93, WHR1, WNT7A, WRAP53, XAGE1B, XIRP2, XPO1, XPO7, XPOT, XRCC5, XRCC6, XRN2, YBX1, YBX3, YME1L1, YTHDC1, YTHDF1, YWHAB, YWHAE, YWHAG, YWHAH, YWHAQ, YWHAZ, YY1, ZBTB11, ZBTB7A, ZC3HAV1, ZCCHC17, ZEB1, ZFP30, ZFP91, ZNF124, ZNF175, ZNF207, ZNF22, ZNF24, ZNF346, ZNF502, ZNF512, ZNF554, ZNF579, ZNF593, ZNF598, ZNF787, ZNF800, ZNG1A, ZNHIT6, ZYG11B
